Paper: PMC12804683
Source: Rummagene, which extracts columns of genes from supplementary tables. Genes are given as human symbols even where the study used another organism, and not in the table's order.

Column: 41531_2025_1230_MOESM1_ESM.pdf-19-Gene_Symbol
Genes (26): NRCAM RAB3A PPIA FUS RPL35A H1-10 PHPT1 ANXA5 GNB1 CAPS NUCLEOLIN GPM6A TARS1 APOA2 DPYSL5 HSPA9 ALDH9A1 CCT6A NME1 PARK7 VCP FBLN1 DDX5 F9 RPL21 HSPA5

Column: 41531_2025_1230_MOESM1_ESM.pdf-19-Protein_Name
Genes (15): ANXA5 FUS GPM6A PARK7 H1-10 FBLN1 CCT6A PPIA RAB3A NRCAM APOA2 PHPT1 HSPA9 NME1 DDX5

Column: 41531_2025_1230_MOESM1_ESM.pdf-20-DHX9
Genes (13): LAP3 ATP5F1B DSTN PLCD1 ATIC IDH1 HSP90AB1 PSMA6 C1R TAF15 GART LANCL1 CDH13

Column: 41531_2025_1230_MOESM1_ESM.pdf-23-LRP1
Genes (26): HEBP1 PPP2CA RPS3A VDAC1 ECHS1 OMG CYCS KPNB1 GSN SRSF3 SEPTIN9 WDR1 FCGBP SNCA FCN2 LYZ HAPLN2 ALB VTN RPN1 HSD17B4 H2BC13 MYH10 AARS1 A2M PCSK1N

Column: 41531_2025_1230_MOESM1_ESM.pdf-25-H2AC14
Genes (27): LTF SAA4 PSMC2 CLTC ALDH4A1 ATP5F1A VDAC2 RPL5 APOM SELENBP1 PCP4 C2 ANP32A RPSA RPL6 SAFB SLC2A1 PDE1C APOC3 SYN1 PGAM1 TBCA HNRNPA1 GLUL LDHB ANXA6 HPRT1

Column: 41531_2025_1230_MOESM1_ESM.pdf-26-CNRIP1
Genes (29): PF4V1 PABPC1 MYH6 RPL23A MDH1 RAB5C SYN2 CA2 AGT TBCB RANBP1 RPS7 NCDN RCC2 HNRNPA2B1 TUBA4A ITIH2 RPL3 HBB SPTAN1 HK1 NFASC PRDX1 IPO5 SRSF7 GLIPR2 APOC2 PTGES3 HRG

Column: 41531_2025_1230_MOESM1_ESM.pdf-33-PCYT2
Genes (27): HMGB2 TUBB4B KRT6B PADI2 PLG DNMT3B PALM MCM7 RPLP2 OTUB1 PRG4 FGA ALDOC SERPINB9 PTPRZ1 ORM2 CKB SERPINH1 RPS9 NONO RPL4 SH3BGRL ATP6V0A1 RPL17 RPS14 NCAN DBNL

Column: 41531_2025_1230_MOESM1_ESM.pdf-34-SEC14L2
Genes (27): SFPQ HSPA8 YWHAH SH3GLB2 SHMT2 HMGB1 CAPN2 PSMA4 RPS10 CFH APOE PDIA6 DLST NEGR1 RPL29 KRT8 XRCC5 PROS1 DNM1 RPL22 AP2A1 PAK1 ALYREF GPI SOD2 NUTF2 HYOU1

Column: 41531_2025_1230_MOESM1_ESM.pdf-35-N_D
Genes (26): CLDN6 CA3 CCT3 UCHL1 ALDH1L1 SLC17A7 HBG1 MDH2 PRDX6 DBI CRABP1 BIN1 NAP1L1 KRT2 GSS APOB RNH1 EEF1G APOC4 STIP1 PCMT1 HNRNPK PGM3 PPIF GOT2 GTF2I

Column: 41531_2025_1230_MOESM1_ESM.pdf-36-PEA15
Genes (28): APOH CLIC4 RPS29 PRDX3 HADHB RAB14 APEH ATP1B2 HRNR DDAH1 FH TPPP ATP5PB SET FARSB RPL30 CSTB HNRNPL CA1 LSAMP AZGP1 CCT8 GLOD4 NARS1 LRG1 SYT1 TPR S100A6

Column: 41531_2025_1230_MOESM1_ESM.pdf-40-NDRG2
Genes (28): ILF2 CBS FSCN1 AMBP RAB11B ORM1 RPS17 ABCG2 SERPIND1 NSF BCAN DPYSL2 SIRPB1 PSMB5 TUBB2A KRT16 PYGB C1S EIF2S2 RAB5A HINT1 PAFAH1B2 MASP1 CCT2 YWHAZ NASP TCP1 PSAT1

Column: 41531_2025_1230_MOESM1_ESM.pdf-43-C4BPA
Genes (29): C3 PAFAH1B3 CFP PIP4K2A IDH3A LUM LIN28A GFAP ABAT PFN2 IMPA1 ITIH1 YWHAQ FASN CPS1 SERPINA6 PSIP1 PRDX2 SV2A TRAP1 FDPS EIF4A2 C6 GDA ATP6V1H PLEC PYCR1 SRSF1 L1TD1

Column: 41531_2025_1230_MOESM1_ESM.pdf-44-TUBB3
Genes (26): SERPINF1 MAPRE3 PGD SEPTIN7 C1QB RPL27A RPS3 HNRNPA0 ENOPH1 FTL ATP1B1 XPO1 RPL14 ALDH6A1 ALDH7A1 UBA52 CP CACYBP H2AC7 THBS1 RPS20 LDHA RBP4 CS FLNA CYRIB

Column: 41531_2025_1230_MOESM1_ESM.pdf-45-EEF2
Genes (23): KRT17 HSPE1 ATP1A2 NUDT3 NDRG1 PACSIN1 MAPK3 SSB RPL35 VWF MYH2 ANXA7 SSBP1 CD5L EIF4G1 F2 RPL23 SLC2A3 CCT5 RPS5 NEFM LMNB1 DPYSL4

Column: 41531_2025_1230_MOESM1_ESM.pdf-48-AKR1B1
Genes (29): PSMB4 RPL26 L1CAM RAB1B MYL6B RAN CTBP1 SERPINC1 HDGFL3 TMEM67 TF PHB1 KBTBD11 AMPH SAA2 PHYHIPL SERPINF2 FABP7 VIM LCN1 NUDC PLD3 AHSG AP2B1 SYNCRIP PGM1 CCT7 MAP2 CRMP1

Column: 41531_2025_1230_MOESM1_ESM.pdf-50-Gene_Symbol
Genes (17): ATIC PSMA3 SUMO2 RPL31 RPL21 LSAMP GPLD1 ENOPH1 PSMB5 FARSB HSPA12A ITIH3 CAT CKB PSMB4 CARNS1 KIF5C

Column: 41531_2025_1230_MOESM1_ESM.pdf-52-UGP2
Genes (26): EPN1 ALDH9A1 CNDP2 CKMT1B EPB41L3 PCNA LTF HPR CP SERPINA1 AKR1B1 CACYBP CALR SNRPA BIN1 NEFH PALM ETFB ACTA1 DHX15 PLP1 PLD3 ABCG2 IL26 PRDX5 C6

Column: 41531_2025_1230_MOESM1_ESM.pdf-53-GNB1
Genes (27): H3-4 EEF1G ATP5PD NRCAM SHTN1 ATP1A1 CFI CDH13 ENPP6 KPNA2 RPL5 FABP7 RPL11 SRSF3 DPYSL4 ELAVL1 GLIPR2 MYH2 NRGN TCP1 SLC2A3 RPL24 ARHGDIA YWHAZ CLDN6 UCHL1 GPM6A

Column: 41531_2025_1230_MOESM1_ESM.pdf-57-C8G
Genes (28): DPYSL2 HNRNPD SSBP1 UBE2N ALB CAMP PADI2 KRT10 RPL22 ESD HSPA2 APRT HBB HSPA9 TARS1 RPL34 NDRG1 CTSC CANX HABP2 SAA4 SNAP25 KHSRP SOD1 PGM1 HMGB1 STMN1 HSPA4

Column: 41531_2025_1230_MOESM1_ESM.pdf-65-MDH1
Genes (28): SND1 PCP4 RPS29 VDAC2 PDIA6 F10 IDH3A RPS3A NARS1 ITIH1 MGST1 RAB14 USP5 RPL6 APOB HADHB ATP6V1D SNRPA1 PMP2 DDAH1 HNRNPR ATP1B1 PHYHIPL PHGDH NUDC DYNC1H1 IGLL1 SERPINA6

Column: 41531_2025_1230_MOESM1_ESM.pdf-68-RPL8
Genes (25): RPL14 ACLY XPO1 PCMT1 OTUB1 HEBP1 ABAT VTN YWHAQ TPM4 RPL26 HAPLN2 APEH ATP5F1B A1BG RBMX RAB6B CS FDPS SERPING1 KBTBD11 SNCB NONO MAPRE3 OXR1

Column: 41531_2025_1230_MOESM1_ESM.pdf-70-APOM
Genes (29): KLKB1 HNRNPA2B1 FBL ATP6V1B1 YWHAB RPL23A TUFM RPS12 SLC17A7 NAP1L1 HPRT1 CLIC4 ALDH6A1 PSMA6 RPL27A ATP6V1H PRKCSH RPL18 SERPINA3 SERPIND1 ALDH5A1 NEGR1 AMPH PRDX2 PCSK1N MYH6 SFPQ FGB C1R

Column: 41531_2025_1230_MOESM1_ESM.pdf-72-COX5B
Genes (27): HAGH FSCN1 PDIA3 ITIH4 SET PGLYRP2 RNH1 AHSG DDX39B GDA LRG1 DHCR24 TPI1 RPS6 GSS SERPINA4 OMG RPL17 MIF LGALS1 SYNGR3 CFL1 RPL35A C1S HNRNPA1 RAB3A SRP14

Column: 41531_2025_1230_MOESM1_ESM.pdf-73-PPIB
Genes (29): TBCA DNMT3B ILF2 PRPF19 SNRPD3 PYGB HNRNPF HNRNPL F2 RPL13 EEF2 FCGBP C1QC RTN3 HDGFL3 RPL10 SHMT2 HMGA1 RPL3 CCT2 HNRNPA0 PAK2 GOT1 CA1 DPYSL5 SEPTIN7 SYN2 PAK1 H1-5

Column: 41531_2025_1230_MOESM1_ESM.pdf-77-PYCR1
Genes (28): PGAM1 PCYT2 ACTB ADH5 HNRNPH1 EIF4A2 CD47 MARCKSL1 EIF2S2 LCN1 SRSF1 ATP5PO H1-10 APOA1 PPP2CA CD44 PF4V1 CSTB GART IPO5 IMPDH2 ITIH2 INA RPL23 AMBP RPS5 PYGM RPSA

Column: 41531_2025_1230_MOESM1_ESM.pdf-78-HSP90AB1
Genes (26): F13B PRSS1 ATP6V1A RPL29 HNRNPU SOD2 CCT3 RPS9 PRDX6 ACTN1 RPL28 CYCS CD5L CPS1 NFASC GARS1 C1QB ALDOC TUBA1A SNAP91 RPS18 PRDX3 CORO1A PDCD6 EIF4A1 FASN

Column: 41531_2025_1230_MOESM1_ESM.pdf-79-Gene_Symbol
Genes (27): APOC3 L1CAM NAP1L1 DBNL RBMX ATP5PD KRT2 CAT IMPDH2 PAFAH1B3 DHX9 ELAVL1 TBCB KRT14 PCBP1 ITIH3 HBB C1QC RPL27A PHYHIPL LRPPRC SND1 SRI KRT6A CPS1 CCT3 CRABP1

Column: 41531_2025_1230_MOESM1_ESM.pdf-80-ATP5F1B
Genes (29): LANCL1 RAB14 MAP1A HLA-E H3-4 PDXP SERPINA5 ITIH1 NDRG1 SNAP25 NEFL EPB41L1 SET VDAC2 NASP ITIH2 TUBA4A RPS12 KRT1 THBS1 SLC25A5 STXBP1 MDH1 OMG RPS18 PPIA CTSD A1BG ATP6V1B1

Column: 41531_2025_1230_MOESM1_ESM.pdf-81-RPS8
Genes (26): ALDH9A1 CLIC4 C4BPB FCN3 HSP90AA1 DDAH2 CALR AHSG ENO2 SERPINA6 CDH13 ACAN HABP2 LIN28A ILF3 KNG1 CAMP ACAT1 FUBP1 FARSB KLKB1 TTR YWHAG GLUL MARCKSL1 EIF4G1

Column: 41531_2025_1230_MOESM1_ESM.pdf-83-EPB41L1
Genes (24): IMPDH2 TUBA4A ITIH3 ATP6V1B1 MDH1 KRT2 KRT6A THBS1 PDXP SERPINA6 LANCL1 KRT14 PHYHIPL RPS18 SNAP25 RPS12 CAMP HABP2 SERPINA5 SND1 ALDH9A1 FCN3 CAT FARSB

Column: 41531_2025_1230_MOESM1_ESM.pdf-85-VCL
Genes (25): KRT18 FCGBP FTL HNRNPL PEBP1 CORO1A NAPG PABPC1 MAG SLC25A5 CNDP2 STIP1 FUBP1 NSFL1C PGRMC1 CLTC DNMT3B FLNA FGB PCMT1 PLD3 CNRIP1 PALM LRPPRC SNRPA1

Column: 41531_2025_1230_MOESM1_ESM.pdf-88-RPL4
Genes (25): VCP CRYM RPL13 RPL7 PGM2L1 H2AC14 MTHFD1 KBTBD11 APOE SNCG GTF2I ANP32A TALDO1 ATP6V1C1 PTPRZ1 HMGB2 GSN APOB ATP1B1 IGLL1 MARCKS PPP2R1A OAT RAB7A DLAT

Column: 41531_2025_1230_MOESM1_ESM.pdf-91-ALDH5A1
Genes (27): ARF1 MDH2 PSMB6 PRKAR2A RPS16 THY1 SYN2 DYNC1I1 RAB10 INA SH3GLB2 APOH ACOT7 CPN2 RANBP1 RPS7 TTR CCT5 PYGM RPLP2 AASS KRT8 HSPA12A GART PRG4 GLUD1 ATP5PB

Column: 41531_2025_1230_MOESM1_ESM.pdf-93-GNB1
Genes (25): PADI2 MSN FABP7 HPR RPN1 KIF5C CLGN TUBB4B MYH9 CAND1 L1TD1 HYOU1 RPL6 GPI DLST PRSS1 LDHA HSPA2 GPLD1 CD47 RPL35 H2AC7 LGALS3BP PFN2 CP

Column: 41531_2025_1230_MOESM1_ESM.pdf-94-ABAT
Genes (25): HADHA AFM C5 ATP6V1A RPL28 TAF15 UCHL1 ATP6V1D LMNB1 KRT9 SYN1 MYH6 AQP1 APOC4 SPTAN1 RPS23 APOC1 HSP90B1 AP2B1 RPL11 CRP RPL18 ME3 ENPP6 XRCC6

Column: 41531_2025_1230_MOESM1_ESM.pdf-97-SAA2
Genes (28): H1-2 PEA15 RPL13A C9 CNTN1 SNRPA RBP4 GPM6A IDH2 CNP LRG1 FASN SIRPB1 IDH1 EEF1A1 PTMA PCSK1N ALB DSTN SCRN1 GOT1 ALDH6A1 SRSF7 CA3 FCN2 SPTBN1 CDC42 HNRNPA1

Column: 41531_2025_1230_MOESM1_ESM.pdf-100-GSS
Genes (25): EEF1G APOD RPS25 CSTB RPL14 SAA4 ATP1B2 PON1 F13B CCAR2 SSBP1 CKMT1B CFH PDIA6 EIF5A FGA CBS ESD HNRNPA0 YWHAQ PREP HNRNPU PRKCSH CLU PGM1

Column: 41531_2025_1230_MOESM1_ESM.pdf-103-XRCC5
Genes (27): ATP1A3 BCAN CNN2 ATP6V1H ATP5PO SH3GL2 RCC2 LGALS1 SERPINA3 DCTN1 SERPING1 PHB1 CFI LUM TPR LTA4H PPIF BASP1 DHCR24 CRK HNRNPM ACTA1 ATP5F1A C1QB TPM4 HPRT1 HP

Column: 41531_2025_1230_MOESM1_ESM.pdf-105-PLS3
Genes (28): MAPK3 VIM WDR1 CAP1 GARS1 CAPN1 PGD PAK2 PTBP1 GSTO1 ADH5 C8G CA1 CYFIP2 DPYSL5 H2BC13 ACTN1 APOA1 C1S CKB MYH2 CPN1 HAGH RPS14 RPL21 CLDN6 NONO RTN1

Column: 41531_2025_1230_MOESM1_ESM.pdf-106-RPL26
Genes (25): ACLY DBI PDE1C HBD SERPINF1 AP2A1 RPL7A C7 DNM1 GNAO1 RAN DDX5 TUBB TBCA TUBB2B LYZ SERPINA4 SRSF6 PLEC TPPP PLP1 UGP2 ATIC HSPE1 SLC2A3

Column: 41531_2025_1230_MOESM1_ESM.pdf-110-COX2
Genes (5): TUBA1A HSD17B10 EEF1AKMT1 PHPT1 PDCD6

Column: 41531_2025_1230_MOESM1_ESM.pdf-111-Gene_Symbol
Genes (25): APOA2 PGLYRP2 ACAN RAB14 HNRNPAB LMNB1 EPB41L1 RPL22 C8B ITIH1 SAA4 FBL PPP1R7 CDC42 SRP14 TUFM SHTN1 PPP2CA SNAP25 PFKM CBR1 KLKB1 NSFL1C CNRIP1 ITIH2

Column: 41531_2025_1230_MOESM1_ESM.pdf-112-CCT5
Genes (17): RPL24 EIF3A CCT3 SRI RPS10 PCP4 CAPN2 PCSK1N NCDN RPS12 CD44 MTHFD1 ANP32A PDIA6 OGDH RAC1 HSPA2

Column: 41531_2025_1230_MOESM1_ESM.pdf-115-SLC25A5
Genes (27): HAPLN2 MAPK1 ENOPH1 A2M DDX39B RPL13A H2BC13 FEN1 CA3 LRP1 CALM1 CLDN6 RPL17 REEP5 PPIA PTBP1 SERPINH1 KRT5 BCAN SELENBP1 XPO1 HABP2 SARS1 MAP2 F12 KRT9 RAB6B

Column: 41531_2025_1230_MOESM1_ESM.pdf-117-GTF2I
Genes (24): MARCKSL1 TPM4 DNM1L PAICS ILF2 TUBB3 RPL27 ATP6V0A1 C8A MYH10 CSTB RPL10 XRCC5 NAP1L1 CAMP PGM3 SERPINF2 ME3 LCN1 RPL35A HSPA12A HSD17B4 CLGN ATP1A2

Column: 41531_2025_1230_MOESM1_ESM.pdf-119-ENDOD1
Genes (30): RPLP0 DCTN1 PPIF RPN1 UBA1 MAPRE3 ALDH9A1 AGT SYNJ1 RPSA SRSF1 ANK2 P4HB RPS23 ADD1 H4C9 TBCB PGM2L1 RPL30 C3 STXBP1 RPS16 CAND1 MYH2 TAF15 MGST1 SET LSAMP SIRPB1 LTA4H

Column: 41531_2025_1230_MOESM1_ESM.pdf-120-RCC2
Genes (25): FUS FGB DLAT DSTN AP2B1 PHGDH PDCD6IP TSN PRDX6 CCT2 ABCG2 NCAN ACAT1 PSMC2 PCMT1 HSPA5 KPNA2 CRABP1 ALYREF GPM6A RPL11 PA2G4 GNAO1 MDH1 FLNA

Column: 41531_2025_1230_MOESM1_ESM.pdf-123-ACOT2
Genes (26): ATP6V1B2 NEFL HSPA4 C1S SERBP1 ARF1 CAT HPRT1 RPL6 HSP90AB1 EIF4A1 NAPG CFP C1QA TUBA1A PGK1 PSMB6 TALDO1 C7 ATP5F1C STIP1 SERPING1 TF SNCG GLOD4 PSAT1

Column: 41531_2025_1230_MOESM1_ESM.pdf-134-YWHAE
Genes (24): HSPA8 CPS1 KRT6B TPI1 RPL31 ECHS1 EEF2 SERPINF1 PTGES3 GPLD1 SPTAN1 PLP1 NCAM1 SERPINA6 H1-5 MASP1 AMPH HPR ATP6V1C1 WDR1 APOE CNTN1 NUDT3 MYL6B

Column: 41531_2025_1230_MOESM1_ESM.pdf-136-KRT14
Genes (30): DHX15 CKB H3-4 GLUL C4A CFH SNRPA1 SLC2A3 SPTBN1 ATP1A1 LIN28A CCT4 CRK C4BPA CNP SLC25A3 RPL14 PCYT2 NRGN MATR3 AHCY BASP1 CYFIP2 ANXA6 ALDH7A1 PAFAH1B2 AASS PFN2 PGAM1 ADIPOQ

Column: 41531_2025_1230_MOESM1_ESM.pdf-138-ALDH2
Genes (28): RBMX THY1 ITIH4 RPS3 ALDOC GFAP SH3GLB2 PRDX1 TUBB4A IDH3A GCLC GOT2 PEBP1 RPS4X PRDX2 XRCC6 GARS1 RPL35 H2AZ1 C6 NEFH HNRNPR AKR1B1 KHSRP C8G VWF RNH1 LUM

Column: 41531_2025_1230_MOESM1_ESM.pdf-139-PFN1
Genes (27): VTN RPL26 SUMO2 RPL13 ENPP6 RACK1 RAB7A F13B HSPA9 CDH13 APOL1 NPM1 HNRNPD RPS3A EPN1 DLST C1QB PSMA1 ST13 FABP7 KRT16 KPNB1 PRKCSH ACTB PDE1C DDX21 RAB1B
